Paper: PMC8584644
Source: Rummagene, which extracts columns of genes from supplementary tables. Genes are given as human symbols even where the study used another organism, and not in the table's order.

Column: 12249_2021_Article_2145.nxml--Gene_name
Caption: RT-PCR Superkit (Heifei Zhi En Biology, China). All specific primers are listed in Table **I**  Cytokine and Chemokine Primers for RT-PCRIL-6INF-αINF-βINF-γCCL2CCL3CCL4CXCL1CXCL2CXCL3CXCL5
Genes (8): CCL2, CCL3, CCL4, CXCL1, CXCL2, CXCL3, CXCL5, IL6
